Paper: PMC5327510
Source: Rummagene, which extracts columns of genes from supplementary tables. Genes are given as human symbols even where the study used another organism, and not in the table's order.

Column: 12943_2017_615_MOESM3_ESM.docx-0-Name; 12943_2017_615_MOESM3_ESM.docx-0-Name_1
Genes (11): GALNT1 CALD1 ATP2B1 TNPO1 CEP350 SEPTIN7 KIF5B STAG2 GAPDH ZNF148 PPP1R12A

Column: 12943_2017_615_MOESM3_ESM.docx-4-GeneSymbol
Genes (106): SYNCRIP ARID2 NOP58 ZFR ZEB1 PPP1R12A SKIC2 SEPTIN7 KIF5B ZNF148 MACF1 DEK BPTF PPP4R2 KMT2E USP34 GSPT1 PPWD1 PRP4K BCLAF1 ESCO1 EDEM3 MED13 NAA15 PTBP2 CUL2 RTN4 MAP3K20 ZBTB43 GPBP1 TNPO1 HMGB1 HSPA8 MTF2 MTDH EXOC5 ALCAM STRBP NUFIP2 PHF3 FXR1 GALNT1 JADE1 WAPL HSP90B1 PAPOLA SBNO1 THOC2 CCNL1 USP15 STAG2 RORA ZNF644 ZFC3H1 TBL1XR1 MYCBP2 RBPJ TENT4B LMAN1 EGR1 CCAR1 DYRK2 TRIM33 TOP2B CEP350 NIPBL MKLN1 PNISR HNRNPR DYM IPO7 CALD1 KPNA3 SRSF10 FTL KMT2A LCOR PPIG SUZ12 RICTOR HNRNPA3 ATP2B1 ANKRD28 NFE2 SMC3 SRSF1 GCC2 ZC3H15 TAX1BP1 NAE1 HIVEP2 PUM2 ATRX AMD1 PNN TM9SF3 SEC62 IL6ST USP16 RSRC2 MBNL1 PTEN ARID4B RSF1 FANCD2 PAFAH1B1

Column: 12943_2017_615_MOESM3_ESM.docx-5-GeneSymbol
Genes (35): UBE3A STAG2 GALNT1 MTF2 KMT2A PUM2 TRIM33 TNRC6A ESCO1 BAZ1A REV3L PNN SEPTIN7 FXR1 CEP350 CUL2 KIF5B PPP1R12A KPNA3 ARID4A ARID4B LMAN1 MTDH BNIP3L TENT4B NUFIP2 PAPOLA MBNL1 EDEM3 ATP2B1 CALD1 ZNF148 BCLAF1 TNPO1 RSF1

Column: 12943_2017_615_MOESM3_ESM.docx-6-Molecules
Genes (7): CUL2 PPP1R12A KPNA3 STAG2 ARID4B PAPOLA ATP2B1
